Paper: PMC3661502 (part 2 of 2)
Source: Rummagene, which extracts columns of genes from supplementary tables. Genes are given as human symbols even where the study used another organism, and not in the table's order.

Column: pone.0064503.s012.xls-Sheet1-Unnamed_9
Genes (656): THAP2, LTV1, SPTY2D1, CARNS1, DAD1, DNAH8, ESYT2, KDM4B, NMT2, ADARB2, RETREG2, ZNF26, A4GALT, WDR26, PHACTR1, MFAP3, FBXO22, EIF2AK4, SEMA6D, CACUL1, RASGRP2, PLCL2, CCDC88A, PPM1H, SLC38A3, METTL25B, MEGF8, SSC5D, POLR1H, GALNT17, SEMA3B, ATP10A, HCFC1R1, ALKBH6, MLF2, CALM3, ZMYM3, ZBTB9, PORCN, ARHGEF10, ISM1, TMEM248, RAI2, ZNF549, COL4A3, FANCA, WWTR1, CHSY1, SPRY2, CDC16, RPLP0, SLC25A23, ARHGAP12, INO80C, MYH10, MDM2, FANCF, GRIN2B, KCTD3, YPEL2, CTPS2, TEX10, CD47, CRYZL1, CDK12, RASD1, ZNF511, RPL15, LRRC10B, ARSG, NHSL2, ARID2, DOC2A, SCNN1B, CPTP, OSTC, GATA5, RAD9A, SETDB1, ALOXE3, MAPT, HLA-C, NDUFA12, TNFRSF19, HADHA, MTERF2, PAPSS1, ERBB2, CLIP4, CCM2, FAM135A, ENKUR, KIAA0040, RRP7A, WDR47, MAN1A1, PPM1E, DCAF1, ZDHHC13, LMX1A, AVPR2, ZNF248, RHOBTB3, GLRB, DNTTIP2, CHAT, NAA15, AMER1, ZNF674, SORD, SPINT2, SDC4, BRD2, SOCS5, CDK5RAP2, NECAB2, NGRN, COPZ1, DENND11, RHOQ, PHIP, CYP26B1, WDR4, SSTR2, HYAL3, LMBRD1, GAN, NDUFAF8, CLMN, FAAH2, PFKFB2, MID1, TOMM20, MYB, BCL11B, GDPD4, EPN1, PIWIL1, PLCH2, PRPF39, SPTBN4, UBE2V2, CDPF1, MEOX2, PTPRB, SLC35A2, ZNF532, NDUFA2, HSPBP1, FGFRL1, TRAF3, PKNOX1, XPR1, GPR6, SAFB2, SYT6, TBC1D5, EIF2B3, SIRT5, INTS10, ZNF792, KCNS2, VTI1B, RAB5C, HNF1B, HMGN4, H2AJ, NEK8, CTR9, TINF2, IP6K2, GLG1, HOXB7, DEPDC1B, NSMCE1, BNIP1, HLA-DQA2, APMAP, DCHS1, PSMD12, RPL39, B9D2, RPL34, WFS1, ZNF566, BCAN, DTD1, DEDD2, ALDH18A1, ZHX1, NCOA4, KRT38, FDPS, NDUFV3, ENO1, RASSF6, ZNF761, UFD1, EFNB1, DDX41, TIGD3, RAD1, VWA3B, GPS1, PTH1R, H2AC11, ZNRF1, PDE5A, KCNK4, LOXL1, TMED4, MFGE8, H3C6, TBX1, RFX5, USP8, HOXD11, PRRT1, DHODH, ZNF77, BABAM2, ST8SIA1, HMMR, SON, TAF1C, CCDC191, DEGS2, SNX5, EPB41L2, SNRNP35, EPO, ZNF778, CMTR2, SLC60A1, NR2F2, TMEM185B, UBAC2, DNAJC19, STX6, ZNF823, DST, IFT88, TIPARP, RYR1, PAXX, MTIF3, SLC66A1, TMC4, DPYSL4, DPH2, NXPH3, ARID1B, SYP, SCML1, GABARAPL1, PCDH8, ZSWIM6, CEP72, EIF3B, KRT8, MGME1, ELOB, PQBP1, ZNF605, CCNO, KIF9, MTPAP, NOM1, PIK3AP1, TMTC3, SHH, LRGUK, SLC41A3, CHCHD5, PLPPR2, CNIH2, BMF, IRF6, DCAF5, INO80, SRGAP3, RCC1L, DRC2, JMJD4, DGCR6, TBL1X, NAA40, DELE1, CATSPERD, PPP3CC, CDK4, MINAR1, BTC, FRMD8, XIAP, CLIP1, CELF4, SP8, MBOAT7, WSB1, RBM39, ELL2, OSBP, COX7C, CYP1A1, NFATC1, POLR1G, TCEA1, KRCC1, FLOT1, COPS9, MRPS17, TNK2, RIC8A, PDCD11, TACO1, CDK18, SUCO, ZNF354A, SMAD4, IRF1, STX5, FRRS1, MASP1, CSTF2, THOC2, WDR45, RAD17, ZNF837, WNT3A, TFIP11, TPP2, MAP1S, ZNF235, SLC43A1, PARD6B, PFKM, G2E3, LIMA1, TMEM86A, MAPK10, ZNF670, CCDC167, ITSN2, DIPK1C, TDRP, NIPA1, FOS, ZNF575, SH3BP4, FAM3B, ZNF502, CASP7, CTCF, SLC5A3, EXT1, GTSE1, CIMIP2C, ME2, PTTG1IP, POLR2K, HLA-DRB1, CALCA, EHMT2, OSER1, ZNF879, YIPF5, MTX2, FOXRED1, TRAPPC1, DYDC1, GLS, BRF1, ADRA2C, ZEB1, MIDEAS, CALR, LRRC20, SELENOO, WDR93, CDC23, RPL9, PSME3, RIN3, SDC1, JMJD7, VIRMA, PPP2R5C, TTC31, STK32A, ACP1, ZNF514, ARHGEF17, WSCD1, XKR9, SAE1, CXCL12, NEMF, ATP5ME, ZNF467, EDNRA, VPS26A, VAPB, COPS4, B4GALNT4, LCORL, GMFB, GALNT16, LRRC42, ZNF37A, TCP11L1, WBP11, CRTC2, EIF3A, SERPINB6, PHC3, USP49, LTBP4, PPIE, RADX, NELL1, CPLX2, DBNL, NANOG, ETV6, TMEM184B, MS4A7, NKIRAS1, LIN7B, IGF2BP3, BIRC3, SRP14, UBL5, ARSJ, MAPRE2, INSM2, CCNH, SLC30A1, FAM89B, UBA1, ARHGAP29, GNG4, NUP37, TNXB, NUDT15, KIF6, UBQLN1, PHF21B, CAV1, CCNE1, EVI5L, HRK, IER2, ZNF580, CSTPP1, CALM2, TMOD2, BACH2, SPPL3, TPGS2, PRMT8, EIF4A2, ETV3, CACNA1A, SH3PXD2B, TLL2, GARRE1, TCEANC, CREBL2, SPHK1, PALD1, NTAQ1, FBXO3, UBE2H, FAABTP, MAFK, PYGL, P4HTM, MTDH, CDK13, ENTPD5, DDX59, GAS2L1, RHBDD1, SEMA6C, SYBU, MAP3K7, COLGALT2, DGUOK, FAM53C, CLCN2, POU3F4, SUSD6, P2RX6, TUSC2, SRSF5, RHOC, LRRC43, RALGPS2, YJU2, PDCD2L, N4BP2L2, ECHDC2, DRD2, NAT9, ANKRD34C, BMP6, AGFG1, FBXO31, LDLRAD4, DIP2A, MAD1L1, RPS13, PCDHB4, ARG2, TOP3B, CXorf38, SRM, CNST, NRL, RDX, NAV2, PUS7, HLA-DRB5, OR51S1, EYA3, AGGF1, FBXO15, CDK16, ISOC1, PEX11B, RAB11FIP5, TCTN1, ZNF684, DUSP4, EHBP1L1, LRRK1, RADIL, SPATA13, ZNF343, PGK1, CHMP6, DAPK3, VPS4B, ORMDL3, ZNF655, CYC1, HMGB2, PFDN6, RASGRF1, CDK5RAP3, HPS5, SNX1, TBL1Y, ATP6V0C, MPHOSPH8, PIBF1, VENTX, STK17B, ATN1, ARHGAP6, MRPL32, ATP1A3, ABTB3, GUCY1A1, TCF12, POSTN, PLAAT5, PKIB, PFN2, STX2, TMEM97, PRKCB, ZNHIT6, SAR1B, TLCD2, MAP4K1, PTHLH, TMEM41B, NEDD4, PSMB8, KDELR3, ROMO1, RNF149, UBE2O, TRPM8, RPRD1A, IER5, ZSWIM2, PIK3C3, MICB, ODAD4, ABHD10, CELF6, SLC6A2, NANP, NFKBIL1, HOXA11, SLC44A3, ACTG1, TMEM132D, ELOVL6, CTNS, MEPCE, KCNK2, ABCF1, FLI1, WDR77, DLG2, RET, RAB36, CASC3, SPATA1, GRWD1, PGBD1, ADAM15, PSAP, OBSL1, PPP1R42, HCK, CCSER2, LYST, HLA-B, AARS2, SLC39A1, YIF1A, MRPL12, VPS52, ZCCHC8, NAXD, TTLL12, MRFAP1, MRGBP, FCHO2, CLTC, PDE4D, DDX17, ESYT3, RPGR, URGCP, CSMD3, COL23A1, RSPH14, MIOS, CRLF1, PAQR8, DDX47, RSPO1, PEX13, TBC1D25, PSMD10, LSM4, NFXL1, MARCKSL1, FAM111A, ITSN1

Column: pone.0064503.s010.xls-methylated-treeview_txt-Unnamed_7
Caption: were consistently and significantly hyper- or hypo-methylated in induced cells compared to control, respectively (**Table S3**)  Genes that are hyper- or hypo-methylated across 5 pairs of samples at different time points of AR or PSA induction. (XLS)  Click here for additional data file
Genes (232): SEC61A1, LIN52, EXO5, VSTM2L, NDUFS1, FJX1, SLC38A1, RTBDN, SPPL2A, RILP, STK26, CACNA1A, MBTD1, SLC4A1AP, CA5B, NCMAP, ADGRL1, SEMA4F, MPI, ABCG4, DIPK1C, FMNL1, RASL10A, PLEKHG5, LZTS2, SLC9A3, SRSF6, GLA, KBTBD4, HDAC5, TMEM53, SHCBP1, SLC25A21, RRP36, FBXL16, DDAH1, CST3, TMEM185B, S100A6, CR1L, ZDHHC19, LARP1B, DPYSL4, ZNF248, PCLAF, TTC19, USP48, SLC10A7, CRK, IBA57, MED25, SHLD2, DDX6, CHSY1, FRA10AC1, MTCH2, FRS2, OSBPL1A, SUCLG1, OTUB1, CALCOCO1, RMDN1, NAAA, KRTAP10-8, RAI14, GABPB1, RLIG1, COL23A1, HEXIM2, ZBTB22, PSMD12, MPV17L2, SYCE2, SCHIP1, HMOX1, BUD13, EXOSC6, VCF1, ZZEF1, TSR3, PASK, TMEM179B, KDM6B, CAMSAP1, GPR161, CYRIB, BET1, ZNF440, KRAS, DNAAF2, RAB8A, NETO1, B4GALT4, SLC1A2, ANO1, COL7A1, EIPR1, DGAT2, DHRS7C, NDE1, LRCH3, SCAMP1, TRIM41, ZSWIM4, TGM2, DPH1, URB2, B4GALNT4, CSNK2A2, SLC43A1, CTHRC1, ATP2C1, RPL36AL, CELSR3, ZIC4, TIMM10B, PCDH8, HLA-DPB1, PTPRZ1, ZBTB12, AK7, BEX4, YPEL2, FRYL, PRDM16, TCEAL6, AARS2, RASA3, EFNB2, RNASEH2B, RTF2, ELOF1, ATP5MK, VPS41, PPWD1, GADD45B, YY1AP1, SCYL3, NCKAP5L, NCAPD2, NPHS2, HMGXB4, ZBTB4, BACH2, LRTOMT, ANAPC11, NRBP1, ENOX1, TECR, RAX, RPLP2, ACBD5, FAM168A, TRAPPC1, LGI4, KLF6, IFT27, HILPDA, ACTR8, THOC2, MAGEB6, CYP26C1, ISCU, PAX2, FKBP8, TNFAIP8, ETV1, SCAI, GOT2, H3C2, EVC2, NOM1, ARL4A, E2F5, FSTL4, SRRM2, SAFB2, MRPL28, HNRNPH1, DLG4, SLC35E3, PODNL1, ASH1L, HACD3, CPLX2, L1CAM, IGF1R, BTNL3, CLCN6, ISM1, CUTA, MAVS, LONP2, SFXN4, EMC3, NRXN1, CBARP, ATG101, ZXDC, NBPF3, NMRK1, C11orf71, FAM117A, ATG4B, CNOT2, POLR2J, SMARCD1, IRX2, LMBR1, PRRG2, BCLAF1, SLIT1, KIFC3, MRI1, FAM174B, IRF6, CRHR2, TAPBP, BUD23, HSD17B1, UBP1, NMUR1, SRP72, LHFPL5, ALG11, SLCO5A1, SGSM1, FANCF, DNAJC16, SCAF1, C11orf91, GRIN2A

Column: pone.0064503.s013.xls-PSAday5vs1-demethylat-regulator-2000-2013_Ingenuity_Systems_Inc_All_rights_reserved
Caption: that have been shown to play important roles in prostatic differentiation (Fig. 8B and **Table S6**)  Canonical pathways and upstream regulators identified by IPA using genes in Table S5. (XLS)  Click here for additional data file
Genes (139): GLUL, ITGA5, RORB, LIMD1, CAMK2N2, EBI3, OSM, ERAP1, GNL3, SLC1A2, NGFR, SHH, GTF2F2, TRRAP, HOXD9, MAP3K3, DGCR8, STOX1, CBFA2T3, NFKB2, AGTR2, ELK3, MED13, DBH, NAPB, ZNF652, SLC39A4, TP63, CALCRL, GLI3, NCAM1, ELOA, ADM2, GRHL2, OPRK1, CAV1, KLF16, SLC6A2, CDK5R1, HOXA5, SRC, ZBTB7A, SCN7A, SATB2, NUPR1, HOXD12, HIVEP2, HTRA2, BCOR, RAB4A, FGF14, PRRX1, EPAS1, CNOT3, RTKN, NOC3L, PRKG2, NTRK1, HTR7, HIF1A, KIFAP3, PHOX2A, ARHGEF17, ETS1, CD53, SNCB, RANBP9, AGO2, CST4, NR2F1, ANKS1A, CNGA2, S1PR2, CYSLTR1, NCOA3, CCL20, RUVBL1, HAND2, CHRD, EGLN1, AHRR, RAB5B, FANCC, CIRBP, GSC, HIPK1, TAX1BP3, NPS, CSF3, PROK2, NUCB2, ADAM21, EWSR1, ATF3, RNF40, FADD, HSPA9, IP6K2, GHRH, GREM1, DECR1, KIF17, DYSF, TSG101, SLC30A9, BDNF, POR, ARNT, EPGN, BRD7, MNAT1, MDM4, NKX3-1, RARB, GLP1R, PTEN, COPS8, RAMP3, CD38, CRCP, NOS1, CTBP1, NLRP12, PIAS2, CAV2, FKBP8, CCR9, TTL, AGTRAP, HNF4A, CCND2, THOC1, SPTBN1, FUBP1, BAG1, LRRC17, PPY, BIRC2, TET1

Column: pone.0064503.s013.xls-PSAday5vs1-methylated-regulator-2000-2013_Ingenuity_Systems_Inc_All_rights_reserved
Genes (292): ATXN7, DBF4B, EGR2, GDF15, SPRY2, ALDH2, EPAS1, NPPB, CINP, EGF, PBRM1, PPP1R15A, SMARCB1, COL7A1, RUVBL1, HNF4A, NGFR, NFYB, RRAD, PML, ATF3, TSC1, HDAC4, NGF, PDGFRA, ONECUT1, EIF2AK3, NR3C1, BAG3, IGF1, FGFR1, SUPT16H, FGF2, KLF15, FOXD3, DDX17, FEZF2, IRF2, HGF, ATF7, SLC27A4, MAFF, DSP, OTX2, MAML1, PIM1, OGA, GBX2, E2F3, WWOX, CD38, KIT, MTOR, CCDC80, MAP2K2, CAMK2N2, PLCL1, E2F4, TOPBP1, AGO4, EGR1, RBL1, ADCYAP1, KLF5, RBX1, HSF2, PRKACA, BRD2, RBM5, RB1, TFRC, PLAGL1, CDK2, ATM, AGO1, RPS11, RPS18, SREBF2, PDX1, BRCA1, MBTPS1, FGF8, JARID2, COL18A1, EPO, ARF1, LMNA, HOXD3, TLX3, PTPN11, CXCR1, PTTG1, PHB1, INSIG2, HOXA1, TRIB3, HIF1A, CTBP1, SOX2, ATF5, HMGA1, HTT, NRG1, GRHL2, MTA1, MSX1, VHL, BTRC, ELOVL5, CDKN2A, EZH2, TBX2, FANCC, MED1, SSRP1, GPC1, DMTF1, LPL, INS, MLXIP, WNT3A, PEX5L, PTK2, AGO3, NLRP12, MTPN, ELK1, CDK4, BMP6, PAX3, ADCY5, CCNE1, SMO, PTEN, APP, ADRA1D, FOXO4, TP73, TSG101, SNED1, NSF, FGF21, AKT1, DTNB, AGT, FOXO3, BHLHA15, CREB1, GLI3, MSX2, ATP7B, PRKAG3, LYL1, TSC22D3, GFI1B, FHIT, CD24, TP53, PCK1, IGF2, CMKLR1, GH1, TFDP1, CELA1, SOCS7, FGF7, IFRD1, HIF3A, HES7, RUVBL2, E2F1, EIF4G2, TNRC6A, SH3KBP1, NANOG, ERBB4, CHEK1, TRRAP, ATN1, YY1, KITLG, IL3, ADRA1A, NUPR1, CHEK2, SUZ12, ZMPSTE24, STAT5A, U2AF2, IL24, TFCP2L1, SMARCE1, ATP1A1, PGR, BARX2, HOXA9, BBC3, CHRM1, SHOX, FGF9, LEO1, SHOX2, TRPC1, SLC6A3, WNT1, CCND1, SMARCD3, GHRL, RBL2, GNA11, THRB, FGFR3, PRL, BAG1, HSPA5, KRAS, BRAF, QKI, NRAS, EIF4EBP1, BDNF, CLOCK, TOB1, GLI1, POU4F2, TBX1, MYCBP, HINFP, DICER1, KAT5, SERPINF1, SCAP, AKR1B1, SIRT2, BMP7, CNR1, PITX2, EIF4E, H2AX, CDKN1A, RAE1, APBB2, PITX3, IRS2, SYVN1, INSR, TGFB1, IL5, HIC1, HIPK2, PLA2G6, FGFR2, LHX5, STAT4, ZBTB17, MXD4, PAX7, ARNT, PSMD14, FOS, SOX7, NELFA, E2F2, CYP2C9, TSC2, SLC18A2, VEGFA, OSM, CCND2, CDKN1C, MYCN, MYC, SIAH2, TP63, MLH1, PTBP1, F10, ENPP2, ATF4, TCF21, CDKN1B, HES1, ACOT11, SHH, ERBB2, DPPA2, MAPT, GCK, SOX17, HEXIM1, TAF6, POU5F1

Column: pone.0064503.s013.xls-PSAday5vs1-methylated-pathway-2000-2013_Ingenuity_Systems_Inc_All_rights_reserved; pone.0064503.s013.xls-ARday3vs1-methylated-regulator-2000-2013_Ingenuity_Systems_Inc_All_rights_reserved
Genes (153): TOB1, CAMK2A, KRAS, CHEK1, SNAI2, SYVN1, ACTA2, PRKD2, SCAP, DGCR8, INHBA, PTGES3, FGFR4, ERBB2, KITLG, KLF5, AGO3, HIF1A, GRB10, RPS3, NLRP12, E2F4, FGFR3, RPS6KA5, MST1R, CSNK2A1, LEO1, SMARCC1, IL7, LAMC1, HGF, RAMAC, APP, H1-6, MCAM, STAMBP, HTT, RAD21, ZNF217, AGO4, COL7A1, MYCN, PTEN, ACVRL1, SREBF2, YWHAQ, TP73, OGA, INS, SKIL, IGF2, EZH2, NEUROG3, CCND1, AGO1, BRD2, ELOVL5, XBP1, SLC18A2, PTK2B, S100P, SOX2, CDK4, GTF2I, NANOG, ACTC1, SNRK, GRM3, ATP7B, DROSHA, MCPH1, CELA1, GTF2IRD1, PGK1, PAX4, PPP1R1B, YY2, ACP1, GRM5, TP53, GNA11, NTRK2, TOR2A, MAPT, SMO, MEN1, SNED1, NLRC5, HR, MAP2K4, ZBTB17, AGO2, DRD2, NTRK1, INSIG2, PGR, ERBB4, POU4F2, SERPINE2, H1-1, FOXM1, RASSF5, CUL4B, WT1, CDKN2A, E2F1, MYC, E2F6, NCAM1, SP1, CTR9, FOXL2, TFRC, FOS, EDN1, KCNIP3, RB1, FMR1, OMG, CRTC2, TBP, THPO, KCNIP2, ARHGEF28, RANBP9, NUPR1, HNRNPD, ERBB3, SOAT1, TOX, SHH, EPO, FGFR1, ZMPSTE24, NEFL, NFYB, SMARCE1, ATN1, PURB, MAPK8IP2, IRS1, NEUROG2, SNCA, MEF2A, AMD1, MAPK8IP1, HNF4A, TP63, TFEB, CSF3, RAF1, YY1, SHC1

Column: pone.0064503.s013.xls-ARday3vs1-demethylate-regulator-2000-2013_Ingenuity_Systems_Inc_All_rights_reserved
Genes (111): HIPK1, NLRC5, DRAM1, HOXD9, CYFIP2, GRPR, GRIN2A, CYTH3, DYNC1H1, SPRED1, KLK5, TFDP1, REEP5, IKZF1, ELAVL1, SALL3, DMRT1, BRD7, NCSTN, MAT2A, NF1, FOXJ1, SUPT4H1, NFIB, SPAST, GLI3, SREBF2, TCOF1, FOXD2, BSN, MAT2B, CARF, HNF4A, ERBB2, CTNNA1, SPRY4, FOXD1, AURKAIP1, ATP7B, SLC18A2, CYTH2, MATN3, TAP1, CYTH1, ARHGAP24, PTGES, ACACB, HCN1, LMX1A, H2AZ1, ADARB1, LRRN1, FANCL, SERPINE2, PLAGL1, NLRP12, MSI1, CAMK2A, IPCEF1, PBRM1, FANCE, DECR1, ESX1, HOXB9, TAPBP, MAB21L1, NTRK1, NGF, GABRA5, TTL, PCGF1, HRAS, STK11, YWHAQ, SLC30A3, PGR, LHX2, FANCF, LIN28A, HSP90AA1, MOS, HSPA9, FBN1, FMOD, RHOBTB2, PDIA4, E2F1, FXN, GABARAPL1, COG7, UBD, HAND2, GRID2, PCGF6, PTTG1, TP53INP1, HINFP, FOXE1, M6PR, CHEK2, FDFT1, FERD3L, CADPS2, PRKDC, SLC6A2, DFFA, FANCG, NUPR1, RBM15, CACNB2, RAD50
